Paper: PMC6701184
Source: Rummagene, which extracts columns of genes from supplementary tables. Genes are given as human symbols even where the study used another organism, and not in the table's order.

Column: v1.xml-Table_3-Unnamed_0
Genes (6): BAP1, TP53, KDM5C, TERT, PBRM1, SETD2
